Gene lists read by software from the paper's tables and supplementary files (Rummagene). Names were converted to human gene symbols, whatever the organism studied; row order is not kept.

Genes (6): TRAF6 TLR4 NLRP3 OPRM1 TNFAIP3 CXCR4
Column: CN-21-1202.nxml--Unnamed_5
Caption: **1**  Noncoding RNAs and opioid toleranceMORSerpini1TLR4TRAF6NLRP3β-arrestin-2ERK/CREBCaMKIIγA20CXCR4JAK2/STAT3

Paper: PMC10286586
